Gene lists read by software from the paper's tables and supplementary files (Rummagene). Names were converted to human gene symbols, whatever the organism studied; row order is not kept.

Genes (31): APC, ATRX, CEBPA, FAAP100, FAAP24, FANCA, FANCB, FANCC, FANCD2, FANCE, FANCF, FANCG, FANCI, FANCL, FANCM, GATA2, HRAS, MLH1, MPL, MSH2, MSH6, NF1, NOP10, PTEN, PTPN11, RUNX1, STK11, TERT, TP53, TSC2, VHL
Column: Table_1.docx-0-CPG
Caption: of developing tumors. We have summarized the observations from current zebrafish cancer predisposition models (**Supplementary Table 1**)  Click here for additional data file

Paper: PMC8112447
